Paper: PMC10838987
Source: Rummagene, which extracts columns of genes from supplementary tables. Genes are given as human symbols even where the study used another organism, and not in the table's order.

Column: DataSheet_1.docx-1-Symbol
Genes (396): FGF1, TNFSF13B, VEGFB, ELANE, C3, RNF41, IL6R, SOX2, APOH, GNLY, CENPC, IFNA6, CXCL13, TLR2, LARP1, IFNL2, LCN2, FCGR2A, MOV10, PTPRN2, F11, SELP, MAVS, BSG, CSTB, SSX2, BTBD7, IL21, TNFRSF4, C1QB, CHRM3, CXCL8, ICOSLG, CD40LG, GZMK, YTHDF2, UBTF, ENO2, NONO, FGB, S100B, S100A6, MCAM, CHD8, PPL, AQP4, DLST, IL6ST, EIF2AK2, EIF4H, RPLP2, TRAF3IP3, CXCL12, BMPR2, FGF19, CD38, IL37, IFNA13, VSIR, CD160, ZNF574, XCL1, CCL4, IL33, IFNA16, TMPRSS2, CD47, CCL8, NRBF2, TSHR, TLR7, TRIM21, SNRPC, CD28, RIGI, CTLA4, DDX53, RTF2, DPP4, RIPK1, COL1A1, SNRPB2, FCGR2B, PLVAP, TLE1, SRP19, DBT, PF4, IL38, IFNA14, IL36RN, CD48, S100A9, CD80, BLMH, CD69, GZMA, GDF15, MX1, LYZ, F9, CD101, INS, NR4A1, CCL14, LAG3, SAA1, MPO, PDCD1LG2, IMPDH1, CCL25, TAGLN2, HSPE1, LDHA, XRCC5, TBX21, IFNAR1, HNRNPA1, F8, RIPK3, TICAM1, SNRPD1, FGF21, PRKRA, F2R, TNFRSF14, POU2AF1, PCNA, IFNG, S100A12, KLRC1, IFNK, VTCN1, AARS1, MVP, XRCC6, HAVCR2, IL12A, PLAUR, CD8A, F2, TNFRSF8, OAS1, DHODH, FCGR3A, IL17RA, TLR8, ANXA2, FGA, TNF, CHD3, RAE1, CD276, IL36A, EXOSC10, PPP1CC, BCAP31, H4C1, CXCL10, IL1A, IL10, TBK1, IFNE, ANPEP, MKI67, IL2RG, CHGB, IL17F, KDM6B, ACE2, TPO, IL9, ANXA5, ICA1, CDK1, RPLP1, CCR7, CRYAB, C1QBP, L1CAM, SPP1, ZYX, CEACAM1, NUCLEOLIN, TF, SLC30A8, MRPS7, IL17B, TGFBR2, GAD2, ROS1, CENPB, C1QA, KIT, IFNA5, SH3KBP1, CSF3, PTPRN, INSR, IFNAR2, IL13, CCL21, S100A14, IFNGR2, CPAP, LGALS3, FGFR1, KARS1, RPLP0, IL22RA2, IFNA10, TARS1, CD44, CTSL, SERPINB3, LY6E, EHD1, TMPO, UBA1, IFNA4, S100A8, LTF, SOX13, IL22, MAGEA4, CCL2, AK4, ITGAX, LEPR, FAF1, CCL5, CXCL3, ECE1, SET, TG, NCF2, CSF2RA, IL23A, PVR, APOA4, TRIM25, CD274, IL21R, SNRPA, IL17A, NCOA6, IGF1R, PRTN3, NRP2, IRF3, TNFRSF18, CENPH, IL36G, ENO1, SELL, NPPB, CD27, TOP1, CTSB, IL2RA, CX3CL1, TDRD12, IL33R, SNRPN, UNC93B1, ADGRE5, SSB, RALY, MUC1, CD163, SNRNP70, BMP1, H2AC18, TNFRSF10B, IFNL3, NLRP3, IL12B, GRP, IRF5, FSCN1, IFNB1, HGF, IL18BP, FGFBP2, IL4R, CXCL1, IL1B, NFKB1, SRSF1, CHGA, LMNA, LAMP1, IL4, KRT8, SRP54, TNFSF13, GZMB, TNFSF14, IL16, IRF7, KRAS, ABO, C4A, DPT, CCL15, BICD2, SSX1, CCL27, ITGB2, IL5, TGFB1, FURIN, NPM1, RPP25, RO60, SNRPB, TNFRSF1B, PRF1, SYK, IFNA21, TFPI, ADRB2, IL27, HIP1, POP1, IL18, IL15, CALCA, CCL11, ADRA1A, NRP1, CXCL2, TNFRSF11B, BPI, IL2, IFIH1, RBMS1, CD24, CD99, FCGR1A, POU3F3, PDGFD, PECAM1, PDCD1, EIF5, FGG, IL1RN, CD99L2, CD4, VEGFA, CD86, IL26, CADM3, IFNA2, IL6, IL3, TNFRSF9, CRP, NUMA1, IFNW1, CD68, FGF2, SDC1, CCL7, CSF2, MIF, IL7R, HNRNPM, TOP1MT, BMP4, HNRNPA2B1, IFNA8, TMIGD2, F10, DLAT, IFNA17, TRIM33, GP2, HARS1, SNRPD3, CTSG, IL1R1, VIM, CD14, CD74, TIGIT, CD244, CD40, SERPINB4, CXCL9, ADAMTS13, PDGFB, CD5L, CTAG1B, CXCL16, TLR3
